Source: Rummagene, which extracts columns of genes from supplementary tables. Genes are given as human symbols even where the study used another organism, and not in the table's order.

Genes (225): ABHD2, ACSL4, ACTA1, ACTA2, ACTC1, ACTN1, ADK, AHNAK, AKT1, AMFR, AMOTL1, AMOTL2, ANXA2, ANXA3, ANXA5, APP, ARL4C, B2M, BAZ1A, BMP1, BMP2, BMP4, BNIP2, BTG2, CALD1, CAP1, CAPN2, CAVIN1, CCN1, CCNG1, CD151, CD276, CDC50A, CDK6, CDKN1A, CDKN2B, CFL2, CGN, CITED2, CLDN12, CLIC1, CMTM3, CMTM7, CNN2, COLEC12, CORO1C, CPE, CRMP1, CRYAB, CSNK1G1, CSRP1, CTXN1, CXADR, CYFIP2, DBN1, DOCK11, DPYSL2, DSP, DUSP1, DUSP14, DUSP4, DUSP6, DYRK2, EID1, ELOVL1, EPHA1, ERRFI1, ETS1, FAM107B, FARP1, FLNA, FLRT3, FN1, FOSL2, FOXP1, FRMD4B, GHR, GLI3, GMFB, GNG12, GNG2, GNG3, GPC4, GPRC5A, GRB10, GSN, HACD1, HBEGF, HMGA2, ID2, IER3, IER5, IGFBP3, IGFBP4, IRS2, ITGA3, ITGAV, ITGB1, JAG1, JUN, KCTD10, KLF6, KLF7, KLHDC2, KLHL9, KPNA4, KRT18, KRT19, KRT8, LGALS1, LIMD1, LIMD2, LOXL2, LPGAT1, LPP, LRATD2, LRP8, LRRFIP1, MARCKS, MLLT11, MMP14, MSN, MTPN, MYADM, MYC, MYH10, MYO1C, NEFL, NPNT, NR6A1, NT5E, NUAK1, PALLD, PARVA, PAWR, PDLIM5, PDLIM7, PERP, PHC2, PHIP, PHLDA1, PHLDB2, PIK3R3, PITX2, PKP2, PLK2, PLOD2, PMP22, POGLUT2, POU3F1, PRICKLE1, PRNP, PRTG, PTPN12, PWWP3B, PXDN, RAB34, RAP2B, RBMS1, RCN2, RDH10, REEP3, RHOB, RHOBTB3, RND3, RO60, RPS6KA3, RRAS2, RTN3, RYK, S100A10, S100A6, SDC1, SELENOW, SERPINH1, SETD7, SFN, SH3BGRL, SH3GLB1, SHB, SKIL, SLC25A24, SLC39A6, SMO, SOAT1, SOX11, SOX4, SPSB1, STEAP1, STEAP2, STMN2, STX6, SULF1, SUZ12, TAGLN, TAGLN2, TCEAL8, TES, TGFB1I1, THBS1, TMBIM1, TMEM123, TMEM43, TMEM47, TMPRSS2, TNFRSF12A, TNFRSF19, TPM1, TPM2, TPM4, TRIB1, TSPAN2, TSPAN9, TTYH3, TUBB6, UBE2E1, UBE2J1, VAT1, VCL, VIM, WNK1, WWTR1, YAF2, ZDHHC9, ZYX
Column: mmc7.xlsx-SUZ12_TARGETS-PROBE; mmc7.xlsx-SUZ12_TARGETS-GENE_SYMBOL
Caption: (Figure S6B) and DNA binding-related genes in the epiblast cluster (Figures S6C and S6D; **Table S6**)  Table S6. GSEA between In Vitro/In Vivo Cells

Genes (325): AATF, ABI2, AEBP1, AFF1, AFF4, AHR, AIRE, ALKBH2, ALKBH3, ANKRD1, APEX1, APTX, ARID1A, ARID1B, ARID4A, ARID5B, ARNT, ARNT2, ATF1, ATF3, ATF4, ATF6, BACH1, BCLAF1, BRCA1, BUD31, C1D, CBFB, CBL, CCNT1, CDK9, CDT1, CEBPG, CEBPZ, CENPC, CGGBP1, CHD2, CHD3, CHD4, CITED2, CLOCK, CNBP, CNOT7, CREB1, CREB5, CREBBP, CREBL2, CRY1, CTCF, CXXC1, DDB2, DMC1, DMRT1, DNASE1L1, DNMT3A, DRAP1, E2F1, E2F3, E2F4, E4F1, EDF1, EGR1, ELF1, ELK1, ELK3, ELP1, ELP3, ENO1, EP300, EPAS1, ERCC1, ERCC4, ERCC5, ERCC6, ETV1, ETV5, ETV6, EXO1, EZH2, FANCG, FOSL2, FOXD3, FOXF2, FOXH1, FOXK2, FOXN2, FUBP1, GABPA, GABPB2, GBX2, GLI1, GLI3, GTF3C2, HDAC1, HDAC2, HES1, HHEX, HIF1A, HIRA, HIVEP1, HMGA1, HMGA2, HMGB1, HMGB2, HMGB3, HMGN1, HNF4A, HSF1, HSF2, HUWE1, IGHMBP2, ILF3, ING2, JUN, KCNIP3, KIF15, KIF2C, KIN, KLF10, KLF11, KLF12, KLF7, KLF9, LBR, LHX6, LIG1, LIG4, LMO4, LMX1B, LZTR1, MAML3, MBD1, MBD2, MBD3, MBD4, MCM2, MCM3, MCM3AP, MCM7, MECP2, MGMT, MLH1, MLH3, MLLT1, MNT, MRE11, MSC, MSH2, MSH3, MSH6, MSRB2, MTF1, MXD1, MXI1, MYBL2, MYC, MYCN, MYEF2, MYNN, NANOG, NFAT5, NFATC2, NFE2L1, NFE2L2, NFE2L3, NFIB, NFIC, NFIL3, NFKB1, NFKB2, NFYA, NFYB, NFYC, NME2, NOCT, NR0B1, NR2C2, NR3C1, NR5A2, NR6A1, NTHL1, NUCB1, NUCB2, OGG1, PA2G4, PARP1, PARP4, PCBP1, PCGF2, PCGF6, PFDN1, PHF1, PHTF1, PITX2, PLAG1, PLAGL1, PLAGL2, PMS1, PMS2, PNKP, POLA1, POLD1, POLE, POLH, POLR2B, POU2F1, POU2F2, POU3F1, POU4F2, POU5F1, POU6F1, PPARG, PQBP1, PRDM1, PTTG1, PURB, RAD23A, RAD23B, RAD50, RAD51, RAD51AP1, RAD51C, RAD52, RAD54B, RB1, RBM5, RBMS1, RELA, RELB, REPIN1, RFC3, RFX1, RFX2, RFX3, RLF, RNF11, RPA1, RPA2, RPA3, RPL6, RUNX1, RXRA, SAFB, SALL1, SATB1, SCAND1, SCMH1, SCML2, SMAD2, SMAD3, SMAD4, SMARCA4, SMARCA5, SMG6, SNAPC2, SNAPC3, SNAPC5, SOX13, SOX4, SP1, SPHK1, SREBF1, STAT1, STAT3, STAT4, STAT5A, STAT5B, STAT6, SUB1, SUPV3L1, SURF6, SYCP1, TAF13, TAF5, TAF5L, TAF6L, TARDBP, TBX3, TCF15, TCF19, TCF3, TCF4, TCFL5, TERF1, TERF2, TERF2IP, TERT, TFAM, TFDP1, THRA, TOP2A, TOPORS, TRERF1, TRIM25, TRIM26, TRIM28, TRPS1, TSG101, UBN1, UHRF1, USF2, WBP11, WDHD1, WRN, XBP1, XPA, XPC, XRCC4, XRCC5, XRCC6, YBX1, YEATS4, YY1, ZBTB17, ZBTB25, ZBTB38, ZBTB48, ZBTB6, ZFP36L2, ZHX1, ZHX3, ZMYM3, ZMYM4, ZMYM6, ZW10
Column: mmc7.xlsx-DNA_BINDING-PROBE; mmc7.xlsx-DNA_BINDING-GENE_SYMBOL
Caption: (Figure S6B) and DNA binding-related genes in the epiblast cluster (Figures S6C and S6D; **Table S6**)  Table S6. GSEA between In Vitro/In Vivo Cells

Genes (40): APTX, CGGBP1, ERCC1, ERCC4, ERCC5, FUBP1, HMGB2, IGHMBP2, KIN, MLH1, MRE11, MSH2, MSH3, MSH6, NR0B1, NTHL1, PCBP1, PMS2, PNKP, PURB, RAD23A, RAD23B, RAD51, RAD51AP1, RBMS1, RPA1, RPA2, RPA3, SAFB, SATB1, SMAD2, SUB1, TERF1, TERF2, TERF2IP, WBP11, XPC, XRCC5, XRCC6, YBX1
Column: mmc7.xlsx-STRUCTURE_SPECIFIC_DNA_BINDING-PROBE; mmc7.xlsx-STRUCTURE_SPECIFIC_DNA_BINDING-GENE_SYMBOL
Caption: (Figure S6B) and DNA binding-related genes in the epiblast cluster (Figures S6C and S6D; **Table S6**)  Table S6. GSEA between In Vitro/In Vivo Cells

Paper: PMC5311469
